Paper: PMC2518935
Gene lists read by software from the paper's tables and supplementary files (Rummagene). Names were converted to human gene symbols, whatever the organism studied; row order is not kept.

Column: 1471-2164-9-362-S1.doc-0-Changes_in_mammary_gene_expression_in_response_to_four_times_per_day_milking1_IMF4_as_determined_by_Affymetrix_Bovine_Genome_Array
Caption: A total of **1**  Additional file 1Table. Changes in mammary gene expression in response to four times per day milking (IMF4) as determined by Affymetrix Bovine Genome Array  Click here for file
Genes (133): ABI3BP, ACKR3, ADIPOQ, AFF1, AGA, AGTR1, AKR1C1, ALDH5A1, ALYREF, ANGPTL2, ANTXR1, AQP5, ASZ1, ATOX1, BACE2, BANP, BCAS1, BCL2L15, CADM1, CBX5, CCL26, CCN2, CEMIP, CFB, CHRDL1, CIDEA, CIDEC, CILP, COL5A2, COL6A1, COL6A3, COX7C, CPT1A, CROT, CRYAB, CSTB, CTSK, CXCL14, DAB2, DIRAS3, DPT, ECM1, EFEMP1, EGR1, ELN, ENTPD4, F13A1, FAP, FAT2, FBLN1, FBN1, FGFR2, FGG, FGL2, FHL1, FN1, FSTL1, G0S2, GPNMB, GPX3, GSN, HSPB6, HSPB8, IDH1, IDI1, IFI6, IGFBP6, IL1RAP, ITPR1, KRT18, LOX, LUM, MFAP2, MFAP5, MGP, MIA, MSMO1, MSR1, MUC15, MUSTN1, MYBPC1, MYOC, NDRG2, NELL2, NRG1, NTRK2, OGN, OLFML3, PARM1, PDGFC, PDGFRL, PDLIM3, PHLDA1, PI16, PIGR, PIK3R1, PLAAT3, PMP22, POLR2L, PTN, RAD21, RARRES1, RASL11B, RGS2, RPL37A, RPL38, RPS21, RPS28, S100A10, S100A4, SCARA5, SCUBE2, SERPINF1, SERPING1, SFRP2, SFRP4, SLC1A5, SLC34A2, SLC39A8, SLC7A5, SOX9, SPARCL1, SYT17, TCF7L2, TGFBI, THBS2, THBS4, THRAP3, TMED10, TNC, TNXB, TSC22D1, UBD

Column: 1471-2164-9-362.nxml--Gene
Caption: A total of **2**  Changes in mammary gene expression in response to four times daily milking1 (IMF4) as determined by serial analysis of gene expression (SAGE)Gene symbolGCHFRRPS28STK19GAKLTFUGP2RPS9LGBRPS15H2AFY2GLYCAM1CSN2MFGE8LALBAMUC1ATOX1CXCL3COL1A1CAPGXBP1FGFBP1MRPL45ALDOCPPIBDDX24SAA3PTSC2QDPRCOL1A2
Genes (13): ALDH5A1, CCN2, CIDEA, ECM1, FGFR2, GCHFR, IGFBP6, LALBA, LTF, MIA, PHLDA1, PTN, SERPINF1

Column: 1471-2164-9-362.nxml--Unnamed_1
Genes (26): ALDOC, ATOX1, CAPG, COL1A1, COL1A2, CSN2, CXCL3, DDX24, FGFBP1, GAK, GCHFR, LALBA, LTF, MACROH2A2, MFGE8, MRPL45, MUC1, PPIB, QDPR, RPS15, RPS28, RPS9, TSC2, UGP2, WHR1, XBP1
